Paper: PMC7011141
Source: Rummagene, which extracts columns of genes from supplementary tables. Genes are given as human symbols even where the study used another organism, and not in the table's order.

Column: JCMM-24-2284-s001.xlsx-Sheet1-Gene_name
Caption: by the 2−ΔΔT method. The primer sequences were listed in the supplementary documents (Table **S1**)  Click here for additional data file
Genes (6): GAPDH, CCL2, IL6, IL10, IL4, IL2
